Paper: PMC8724425
Source: Rummagene, which extracts columns of genes from supplementary tables. Genes are given as human symbols even where the study used another organism, and not in the table's order.

Column: DataSheet1.docx-1-Supplementary_Table_S2_Identification_of_significantly_mutated_genes_in_melanoma
Caption: Click here for additional data file
Genes (30): ACD, B2M, BRAF, CCDC28A, CCNQ, CDKN2A, CNOT9, COL9A2, CTNNB1, GNAI2, IDH1, ITGA4, KNSTRN, MAP2K1, MSR1, NF1, NRAS, OXA1L, PPIAL4G, PPP6C, PTEN, RAC1, RAPGEF5, RB1, RCAN2, SIRPB1, TBC1D3B, TP53, WHR1, ZFX
